Paper: PMC4939524
Gene lists read by software from the paper's tables and supplementary files (Rummagene). Names were converted to human gene symbols, whatever the organism studied; row order is not kept.

Column: Table_2.XLSX-list-Unnamed_2
Caption: DEGs common to mEpiSC-OPCs treated with miconazole and clobetasol are shown in Supplementary Table **S2**  Click here for additional data file
Genes (63): AURKB HMGCR TUBA1C ABCA1 RPS18 PGAM1 FBL RBBP4 ACSS2 STARD4 PRUNE2 ARF3 FADS1 FDFT1 TUBB PSMA5 ELOVL5 NUBP2 WTAP DCK INSIG1 DDB1 CCT3 C15orf62 ATP6V0C RPS14 GLUL CFL1 QDPR CS SDF2 TMEM97 CYP51A1 SDHA DPYSL2 PCYOX1L FADS2 PKM HSD17B7 PPP2R1A TUBA1B REV3L GALK1 ERG28 AACS WSCD1 NSDHL PLOD3 SCD PHB1 DHCR24 ARL2BP DHCR7 ACACA MSMO1 IDI1 TRIM35 NCLN RCC2 PPP1R3C ATRX SPECC1 VASH1

Column: Table_1.XLSX-miconazole_2_h-Unnamed_1
Caption: Bank (World Fusion, Tokyo, Japan). The lists of DEGs are shown in Supplementary Tables **S1**  Click here for additional data file
Genes (79): FABP7 IREB2 TOP1 SRCAP FBN2 TLN1 SPTSSA INSIG1 RSF1 UBAP2 ZNF638 TPT1 PCLAF PGGT1B LENG8 DZIP3 DHCR24 CYP51A1 REV3L DHCR7 HSP90AB1 NCKAP5L SH3BGRL UBR4 MANEA NOVA1 ESF1 TAOK1 KIF5B MRPS14 TPR TRIM62 HMGCR ATRX FDFT1 PPP2R1A PSMC6 USP9X RO60 TOP2B PSIP1 RNF40 EIF3A NUFIP2 PRR12 EGR1 AACS BMPR2 TRIM28 LAMB1 PGAP1 SEC62 C5orf24 NOTCH1 KMT2D BSN RPL5 SMCHD1 TMEM106B MDC1 GADD45G CCNG1 BRD9 TMEM167A PTPRS XPO1 MYH9 DPH7 SCD DYNC1H1 TMEM47 MTCL2 DHX36 CALCRL FASN PRPF8 ANKRD12 ACLY QSER1

Column: Table_1.XLSX-clobetasol_2h-Unnamed_1
Caption: Bank (World Fusion, Tokyo, Japan). The lists of DEGs are shown in Supplementary Tables **S1**  Click here for additional data file
Genes (30): USP54 MFSD2A GLUL INSIG1 REV3L ABCA1 CDKL5 RPS14 PIP4K2A RPL13A BCL6 FEZ1 CCN2 GFPT2 APLN LRP2 FAM185A ARHGAP31 CHST2 MERTK KLF9 WNT7A SAP30 ZFP57 HMGCR SCD SLC38A2 TPRN MEGF9 ATRX

Column: Table_1.XLSX-miconazole_6_h-Unnamed_1
Caption: Bank (World Fusion, Tokyo, Japan). The lists of DEGs are shown in Supplementary Tables **S1**  Click here for additional data file
Genes (320): NHP2 TAX1BP1 STARD4 FZD3 TCF12 HSPG2 SRPK3 SAP18 SETD2 SPARCL1 MINDY2 ZNF711 IPO5 TUBA1A ALCAM LAP3 UCK2 SELENOK R3HDM1 NSDHL SLC6A1 MTDH COL5A1 DMXL1 RPL6 ZNF442 FIGNL2 SOX2 RPL28 FAR1 UBR4 THOC2 ANO8 MYO9A ANKRD10 KLHL24 HSD17B7 CENPF SKI EEF1B2 CCAR1 SCD MAP2 TOP2B H2AX PKN2 TIA1 CHMP4B ANKRD12 SEC13 ABCA1 CCNL2 KMT2D VCPIP1 DHCR24 YLPM1 ZFYVE16 FADS2 IDS RO60 ACACA IDI1 LRCH2 SFR1 LRRTM2 TMEM106B LINS1 CPSF6 CTTNBP2 LENG8 HMGCR RPL7 RGPD5 RSL24D1 COL1A1 TMEM97 PSMD7 ZFC3H1 PTN FDFT1 MMAB SDHA POLR1C MAP1B PFDN1 YME1L1 APC FNIP1 EEF1A1 ROCK2 SEMA3D COPB2 NASP PRRC2C SFPQ NARF NPC2 PA2G4 SLC25A3 FKBP4 BRD10 ARL5A RPL24 ZNF638 CHCHD2 KHSRP PGP IREB2 CDK4 ACSS2 FTH1 KCND2 QSER1 HMGN1 DOCK10 PPIL1 MLEC ARK2C CCNT2 ZNF207 SMC3 CWF19L2 MYSM1 RPL37 PGAP1 SON FANCM ZNF354C PSME4 ZNF260 ERBB4 ARHGAP5 CCT8 RPS6KB1 DDX59 NUDC CENPE CHD1 LMTK2 PTPRZ1 SNU13 RPS7 RPS26 RPS6 SH3BGRL RLIG1 TAOK1 EIF5B NOVA2 RPS20 MRC2 SFXN2 PPP1R3C PRSS12 ZNF397 ATRX USP9X ODC1 OGT RPL15 TMX3 ZNF24 GLUL TMEM47 NAA15 KHDRBS1 CALCRL FUBP1 RNF7 PURB IMPDH2 EIF3C PSMB4 USP34 RPN1 GPM6B STIP1 ATP6V1G1 RFX7 ARL6IP1 MRPS27 LARS2 KIF5B ZNF445 PRPF40A FAM199X RPL17 LUZP2 PCDH17 MBNL2 PEA15 DCC LPAR4 OPA3 TNRC18 CHML RPS8 ZNF654 GGCT NUFIP2 RC3H1 ANAPC16 NPEPPS SMARCA5 LUC7L3 ASH1L YBX1 MIA3 SLC12A6 EEA1 FGFBP3 RABGAP1L ATR SLC25A5 SUCO DYNLT3 CDC50A MYL12B GRIA2 RPL14 POLR2A NOP56 ZNF395 RERE ARFGEF1 CYP51A1 EP300 INSIG1 DYNLT1 ERG28 HNRNPA2B1 SCRN1 CLK1 CRAMP1 SLC35F1 MLLT6 RB1 OIP5 DHX36 RPL5 ONECUT2 EPHA5 HOOK3 AACS DDX5 BRAF TPT1 HSBP1 MOSMO ZNF326 MDH1 C5orf24 ATP2B1 NOVA1 IFITM2 SF3B1 MANEA MED13 REV3L GTF2F1 NDUFA9 CHPT1 INTS6L PROSER1 DZIP3 SREK1 CCT5 MAP3K2 DBT ACSBG1 BMPR2 LRP1 ZWINT PPM1G ROCK1 SRSF11 HSP90AB1 DHCR7 ESF1 DOCK11 ELOVL5 CAMK1 LIN7C XPO1 RBBP6 BRWD3 IGIP JRKL MSMO1 PGK1 ETNK1 TMED5 SETX PSIP1 EXOC5 MKI67 QKI PSMC6 PPP4R3B ACO1 RPL37A CREBRF CSNK1A1 RASA1 RPL11 LRRC58 RPL27A VPS37A TMEM167A ZNF329 RPLP0 MTHFD2 CCDC88A SOS1 SERPINE2 TOP1 TMF1 PRUNE2 MRPS16 CRLF1

Column: Table_1.XLSX-clobetasol_6h-Unnamed_1
Caption: Bank (World Fusion, Tokyo, Japan). The lists of DEGs are shown in Supplementary Tables **S1**  Click here for additional data file
Genes (65): ELOVL5 ACOT11 SCD HMGCR TCIM DHCR7 CXCL12 GUCY1A1 AACS CHST2 PPP1R3C RNF145 TSC22D3 FDFT1 CYP51A1 SALL1 INSIG1 SDC4 CFTR BHLHE40 MEGF9 PRUNE2 IGFBP3 CALR FADS2 DNAJC3 CCN2 FRY BCL6 KCNT1 ERG28 GPD1 MERTK KLF9 GLUL EBP CRY1 PIK3R1 FADS1 NUDT9 OLFM2 ABCA1 FASN MAGEE1 HBEGF STON2 ACSS2 IGSF9B STARD4 KIRREL2 TPRN RFLNB MFSD2A RAVER2 ACACA GFPT2 DUSP6 NR1D2 PTGFRN MSMO1 IDI1 PPP5C NSDHL SCRG1 USP54

Column: Table_1.XLSX-miconazole_12_h-Unnamed_1
Caption: Bank (World Fusion, Tokyo, Japan). The lists of DEGs are shown in Supplementary Tables **S1**  Click here for additional data file
Genes (90): PCNA DHCR24 DCK RPS18 ARL2BP AACS PIMREG MCM3 MSMO1 DCAF7 GLI3 HMGCR PPP2R1A FOXM1 ELOVL5 CYP51A1 PGAM1 DPP8 RRM2 DPYSL2 VASH1 WTAP PCYOX1L LASP1 ATP6V0C FBL HMGCS1 PSMA5 HSD17B7 RNASET2 NUBP2 RBBP4 GOLGA7 ERG28 FDPS NCLN WSCD1 MCM2 CFL1 CDCA2 SLC46A1 NSDHL BIRC5 AURKB EXO1 FADS1 SSBP4 RCC2 PLOD3 PPP3R1 IDI1 RPS14 SDF2 DHCR7 TUBA1B ARF3 KPTN PANK3 CHTF18 SDHA DDB1 INSIG1 CS WDR6 PHB1 HMGB2 PKM ACSS2 SCD TRIM35 FADS2 SPECC1 TUBA1C FDFT1 GINS2 ACACA STARD4 MMAB STC2 MCM7 GALK1 CCT3 QDPR NCAPD2 TMEM97 CYB5B ABCA1 C15orf62 POLD2 TUBB

Column: Table_1.XLSX-clobetasol_12h-Unnamed_1
Caption: Bank (World Fusion, Tokyo, Japan). The lists of DEGs are shown in Supplementary Tables **S1**  Click here for additional data file
Genes (897): SLC11A2 ZNF334 BRD10 NDUFV1 GMCL1 EVPL SHISA3 CCDC88A INTS5 NME1 TSN DDT S100A10 NEU1 FBXL18 NDUFB6 GDF11 USP34 SEL1L3 MAFK JPT1 MDH2 HSD17B4 YIPF3 RO60 TRIL KIAA2012 RTN4IP1 TMEM208 TMEM256 TTC28 SPRY4 ANKRD11 LGALSL DRAXIN IGFBP5 NOVA1 PLK2 TXLNB PPP1R14B PROB1 TMEM179 EIF2B2 CAPZA1 SLIT3 ROBO1 GOLGB1 POLR3H TASOR2 B3GAT2 SETBP1 FRMPD1 DVL3 ADAMTS1 IGFBP2 PSMB4 SEC61B STAR LENG8 NABP2 ZKSCAN3 ATP6V0E2 SAR1A IMPDH2 PTPRF PHF3 SPCS2 CCN2 ZNF488 GCSH SLC2A1 GSTM3 RERE TOB2 SEC13 TRIM67 SALL1 CSRP2 UBFD1 PSMD13 NPM3 C19orf25 CDH13 CCT2 CSDC2 PRDX2 PPP1CA PRRC2C MANBAL INTS11 CYP51A1 PCDH17 COL12A1 VDAC1 METAP1 AOX1 MVB12B KCNA2 COL5A1 AURKB CIAO2B PRKCA UTP14A PLXNA2 ID3 GPX1 TYW5 ANKHD1 CBR3 ROCK1 KMT2D CKB STUB1 SLC6A1 TUBB2A SCD REV3L PDIA6 BACH2 GLRX3 ATXN2 AHCYL1 EIF3I LITAF KNL1 MARF1 PSMB3 CLASP2 POLR2L GNAI3 RNF168 MICAL3 CFTR TUBA1A NHP2 HARS1 ANKRD52 RAB1A COX17 NSDHL GSTP1 CENPF NDUFA2 PSMA2 CCS SAC3D1 NDC1 MTOR BASP1 TIMM10 ODC1 DNAAF3 VCAM1 PYCR2 XTBD1 WWC2 PHB1 KIF13A JMJD8 SLC25A39 NUCLEOLIN ATG13 SAR1B TBCD CD109 SNRNP25 ZCCHC14 ADPRH MACF1 ATXN7L3B GDI1 CCT3 PLXNC1 PCDHGC3 SYNRG FLRT2 PDIA4 COPS8 SLC25A29 PIP4P2 ATRX AKAP13 PLOD1 ID1 DLGAP4 MTCL2 COPE CS YTHDC1 CLPP RPN2 CDK5 LAMA1 GFPT2 TNFRSF1A TMEM229A RPS8 PLXNA4 POLR2I DUSP6 GM2A RTCB PSMB5 RPL12 SAMTOR HYPK RPP25L TRRAP PTTG1IP FBL IWS1 FAT1 PFN1 ALMS1 CASKIN2 GLO1 SOX4 LRP1 CHST2 IGSF9B SLC12A9 EIF5B AKR1B1 MYO9A PRRC2B PRPS2 PPP1CB VXN SF3B3 MYH9 AK3 CHD3 GSTM5 SNRNP40 KANK4 ZNF592 CECR2 CEP350 BMP7 IMP3 RHOT2 HR MEGF9 SRCAP CDH4 TUB EPB41 MRPS26 DIABLO ALDH1A1 TUBA1C RPL18 UTRN UQCRC1 BOP1 TRMT10B CDC42EP1 NDUFC1 OLFM2 ANKRD12 DYNLT1 SMIM7 MTHFD2 JAM3 FADS1 SNX17 CD81 KDELR2 SLC38A2 SLC6A9 CSRP1 WBP2 POLR3K PPP2R1A TMED3 TBCC BSN CA8 ABCB6 MAGEH1 NDUFA8 UCP2 GLUL TMEM35A BUB3 ARID2 DCHS1 NDUFC2 TRIM35 PTPA SURF4 TIMM8A RBBP6 FAT3 NTN1 PIK3C2B DHCR24 HCFC1 SPOCK2 HOOK3 PGAM1 WIPF2 GRHPR P4HB EDF1 ASNS TRIO AHNAK RFX7 VIM FAAP24 PPME1 SLC7A5 SLC25A3 HIVEP1 GABBR2 ZNF282 SRM NLGN2 TTBK1 SCAF11 FNBP4 STMN3 TSC22D3 NCLN PLTP ASH1L FOXK1 NQO1 RPS5 TAGLN2 APCDD1 LAMTOR1 TRA2A ZNF423 SCRG1 TXNL1 NCAM2 CRY1 CAPN10 ATP5F1A PCYOX1L DAZAP2 DHCR7 UQCC2 CUEDC1 ALCAM SPTBN1 METRN DCDC2 PDCL3 TNR MMADHC SLC25A4 UBXN4 BRK1 ACOT11 CDCA7 SLC25A5 PXMP2 R3HDM1 DNM3 SPTSSA MAP1B TMEM50B CHD7 ZFHX4 GTPBP1 LMAN2 REEP5 WASF1 TTC17 POLR2A UBR7 TRIAP1 SEC61A1 MDN1 PGK1 SELENOK GSK3A PPP1R3C PPP1R35 PRDX1 PHRF1 SPRYD4 PEBP1 SARAF PRAG1 SETD1A F8A1 GSR KMT2C ANKRD46 ARID1B TEF AACS SAMD4B SPTBN2 MCM3AP MRPS27 GNB2 NCKAP5L RPS14 ZNF638 ERG28 RPL24 OLIG1 ZFHX2 POLR1D GLMP COL3A1 SND1 COL4A2 SAMM50 EIF4A3 GPI APC2 NDFIP1 NAV3 UBAC2 PGD H1-0 BRWD1 SDF2L1 C2 UBALD2 TMEM109 LSM4 SYNE1 HLA-DMA EIF6 HEPACAM PCDH10 MDC1 ARHGEF26 DNAJB11 UBR4 GALK1 PIM3 CENPE ABCA1 GPD1 ENTPD6 ZNF729 CCT7 CC2D2A RHEB CEP131 CLPTM1 PSMB7 SOBP CHST3 CSNK2A1 MFSD2A COL11A1 SGSM2 SBNO2 KAZN GCN1 TMEM160 SRGAP3 NINJ1 NSG1 YPEL4 LAPTM4B C1orf226 CRB2 SNED1 NME4 HSPG2 NDUFB3 ELFN1 ATP6V0C SYNE2 LARP1 PPP5C CREBBP NT5DC2 SLX4 BCR SUB1 PFDN6 NFASC H2AJ MKRN3 TIA1 HS3ST1 BLTP3A HSPE1 BCORL1 RBM15B ATP5MC2 TMEM43 IQGAP2 KIF5A JAK1 MANF PTDSS2 CC2D1A CYCS IER3IP1 CTSB COX8A RAVER2 PSPH PHF5A SOX11 NUDT9 KMT2E SETD2 MAP2K1 FOXRED1 CPLANE1 SLC48A1 ARF5 COTL1 LAMTOR5 DNPH1 NOPCHAP1 PPIL1 DYNC1H1 FAM193A C15orf62 SDF2 TMEM151B CUX2 BOK COPB1 CFL1 FMNL2 CABIN1 KRTCAP2 LRRC4B MSN PHGDH SLC25A33 ZNF462 ZFHX3 MRPS14 NOTCH1 CAND2 RSL24D1 ARL6IP1 DAAM2 MAP2 FABP7 YY1 ALDH1L2 MXD3 TIMP4 CIAPIN1 GPER1 ATP5MJ RAPH1 B3GAT1 ABCA2 PARL MPC2 PTGES2 BRD7 ASPHD2 PSMC5 WTAP ITSN1 ILF2 EEF2 TUBB ARF4 KCNT1 PCDHGA2 TMEM59 GRINA PLOD3 VPS13B RPS27L EMG1 CCDC88C TUBA1B SPECC1 SDC4 SOX9 EMC7 APC ARHGAP35 PSMA5 BCL6 ZFC3H1 KLF9 FAM184A RPS18 NDUFB5 TAOK1 BORA TSPAN13 CLYBL DNAJC3 RUVBL2 QDPR ELAVL3 PRKCB TAB2 IMPACT AMFR ZBED6 GSTM2 JMJD1C KHDRBS1 USP54 CLPTM1L ZC3H7B TSC22D4 RNF145 CHCHD2 SNRPD2 UQCR10 EIF3G CALR ZNF316 SAP30 MAST4 AP3D1 SON HSD17B7 TIMM13 TMEM101 PPM1K SERINC5 ATG4B NDUFA9 NXN MEX3A SLC25A11 IQSEC1 WDR26 LPO TM2D2 SERPINE2 ARL2BP SDHA NR1D2 VPS37B WDR46 TTLL12 UNC80 BMPR2 PABPC1 ATOX1 POLR1C SUPT6H SNRPB VKORC1 SH3BGRL3 MYCBP2 QSER1 EP300 MLEC ARL1 PKM ACSS2 PBXIP1 GPR17 SH3BP4 RABL6 ARF3 RPS11 TPI1 TMEM131 KCNMB4 RPL37A KCTD5 DIDO1 RPL8 WDFY3 REX1BD HECTD4 GDPD3 GET3 TMEM135 NPC1 VASH1 UBL5 RNF5 FRZB MESD DGKK PRDX5 VDAC2 MAP1LC3B TOLLIP DHFR PPP1R26 IVD ATP1B2 RPL14 DEGS1 ARMCX4 ACTR1B CDC42BPB MLLT1 SASH1 NDUFB10 TEN1 RPL39 ACSBG1 HOXA5 LFNG GAP43 CHD2 IRS2 BIRC6 FNDC10 ONECUT2 PLCG2 PRR12 NDUFS7 SLC10A6 TMEM97 CLIP3 IDH2 SUCO CISD1 HERC1 SELENBP1 MAPK8IP2 NPC2 CKS1B SAP18 AK5 DPYSL2 SDHC CHMP7 ACTB UBE2G2 SRCIN1 ATP1A1 CASP6 MECR SLC39A1 MDH1 ARHGEF4 NGDN KTI12 RPL27 BDP1 MSMO1 GRM3 GABARAPL2 SOX6 PTCD2 LMCD1 PSMD6 SLC44A5 SRPRA ZNF706 ARFGEF2 CDR2 INSIG1 SDK2 CAPN6 STARD9 RPL13 ASXL3 BAX LSM8 MRPL34 MACROD1 NELL2 RSF1 TMED4 DLL3 LIN52 PCF11 ATP5F1B GPRC5B DCAF12 STON2 YIF1A TNRC18 SS18L2 JMY BCKDK GOT1 EIF4EBP1 TLN1 CHD8 YLPM1 LGALS1 PTPRS NUBP2 TMEM128 DPYSL4 INO80 IGSF10 CSAD ABCF1 ATP5PD ATP5PO PTGFRN RYR3 GNA13 MRPL14 DAD1 SEC11A KDM6B HIP1R ATP6V0B BCL7A SH3D19 RTL5 FRMD8 DDB1 GRIK3 NLE1 RPS15A CREB3 ZZEF1 SRXN1 LBH ARL2 SLC35A1 IGFBP3 CRTC3 WSCD1 CTSO ACAA2 ARHGAP23 MKI67 PLXNA1 EMC4 FADS2 ZNF609 CPE MIA3 COX14 NR2F1 TSPAN31 RPL9 ATP5MF COL9A1 RNF187 SSR3 MRPL46 ACTG1 COX5A ARHGAP5 DERL1 DCK CMSS1 COX6A1 RCC2 ITPA ACAA1 HDAC3 WFS1 FLVCR2 ACTA2 NINL ELOVL5 PCOLCE NOTCH2 PSMA6 PIGS PARP1 NOP10 RPLP0 GLRX5 BCL9 PPP4C AP1M1 TSC22D1 PRDX3 ARFGEF1 ARL4A RBBP4 SLC25A18 COA3 CTNNAL1 ATP10B TSPAN3 TPR CRELD2 COX19 CELSR1 CRELD1 NSMCE3 BTBD2 ARHGAP31 AGPAT1 LRRTM2 PTBP2 PLXND1 P4HTM FTH1 PEAK1 DSCAM EEA1 PPIE
